Gene lists read by software from the paper's tables and supplementary files (Rummagene). Names were converted to human gene symbols, whatever the organism studied; row order is not kept.

Genes (23): CCR5, CD163, CD27, CD28, CD300LF, CD38, CD40, CD69, CD70, CD80, CD83, CD86, CTLA4, CXCR4, DPP4, FAS, FCGR1A, ITGAE, MRC1, MSR1, SELL, TFRC, TNFRSF1B
Column: BRB3-6-e00516.nxml--Leukocyte_population_phenotype
Caption: on heparinized blood. Antibody clones chosen for the leukocyte markers are listed in Table **3**  Leukocyte populations and effect of intravenous immunoglobulin (IVIg) treatment on surface marker expressionT cells (CD45+CD3+CD4±)CD25CD26CD27CD28CD38CD69CD71CD95CD103CD120bCD184CD185 bCD195CD197Regulatory T cells (CD45+CD4+CD25HI CD127LO)CD62LHLA‐DRIntracellularCD152FoxP3TGFβNaïve and memory B cells (CD19+ CD27±)CD23CD32/32b dCD32aCD40CD70CD72CD80CD86Myeloid dendritic cells (CD45+HLA‐DR+CD11c+ lineage‐neg)eCD32/32adCD32bCD64CD83CD300fMonocytes (CD45+CD14+)CD32/32a dCD163CD204bCD206CD300fc

Paper: PMC5064330
